Paper: PMC11933345
Gene lists read by software from the paper's tables and supplementary files (Rummagene). Names were converted to human gene symbols, whatever the organism studied; row order is not kept.

Column: 41467_2025_57697_MOESM4_ESM.xlsx-Fig_1a-Unnamed_0
Genes (32): MAP4K1, STK3, AMOTL1, VGLL4, MOB1B, WWC1, STK38, LATS2, FAT2, FAT1, FAT3, CRB1, TJP1, NF2, FAT4, MOB1A, CRB2, STK4, SFN, CSNK1E, LATS1, AJUBA, SAV1, MAP4K2, AMOT, PTPA, DCHS1, PTPN14, YWHAH, WWC2, DCHS2, TJP2
